Paper: PMC5922296
Gene lists read by software from the paper's tables and supplementary files (Rummagene). Names were converted to human gene symbols, whatever the organism studied; row order is not kept.

Column: jciinsight-3-97011-s002.xlsx-Supplemental_Table_1C-Transcription_factor
Caption: Supplemental Table 1
Genes (10): NFYA, E2F7, FOS, TFDP1, E2F1, E2F2, E2F4, FOXM1, MYBL2, SIN3A

Column: jciinsight-3-97011-s002.xlsx-Supplemental_Table_1C-Transcription_factor_1
Caption: Supplemental Table 1
Genes (10): ETS1, TAF1, MAX, GABPA, ATF3, E2F3, MYC, ZBTB33, ZNF407, ELF1

Column: jciinsight-3-97011-s002.xlsx-Supplemental_Table_1C-Transcription_factor_2
Caption: Supplemental Table 1
Genes (15): USF1, SIX5, CREB1, ATF3, ESRRA, THAP1, NR3C1, USF2, ETS1, GMEB2, ELF1, HOXA1, SOX2, YY1, SP4

Column: jciinsight-3-97011-s002.xlsx-Supplemental_Table_1C-Transcription_factor_3
Caption: Supplemental Table 1
Genes (13): E2F3, NR2C2, HOXA1, ELF1, GABPA, CREB1, SOX2, SIX5, ZBTB33, ETS1, ATF1, ZNF407, NFKB2

Column: jciinsight-3-97011-s002.xlsx-Supplemental_Table_1C-Transcription_factor_4
Caption: Supplemental Table 1
Genes (18): SREBF2, SP1, BACH1, IRF1, SIN3A, TBL1XR1, SRF, FOSL2, ATF2, EGR1, TAF7, RCOR1, JUND, NFKB1, CHD2, MEF2C, MYB, MEF2A

Column: jciinsight-3-97011-s002.xlsx-Supplemental_Table_1C-Transcription_factor_5
Caption: Supplemental Table 1
Genes (19): CCNT2, FOSL1, SIN3A, NFKB1, EP300, NR3C1, KLF3, KLF5, RXRA, FOS, JUND, HDAC2, NFIC, FOXA1, FOSL2, GATA3, FOXM1, JUN, ZBTB7A

Column: jciinsight-3-97011-s002.xlsx-Supplemental_Table_1C-Transcription_factor_6
Caption: Supplemental Table 1
Genes (14): SREBF1, ATF3, CREB1, GMEB2, YY1, ELF1, GABPA, POLR2A, EP300, THAP1, TAF1, JUND, TEAD2, EGR1

Column: jciinsight-3-97011-s002.xlsx-Supplemental_Table_1C-Transcription_factor_7
Caption: Supplemental Table 1
Genes (22): NFYA, POLR2A, STAT2, YY1, ATF3, MYC, ELF1, ARID3A, SUPT20H, SIN3A, JUN, FOS, CREB1, STAT1, TAF1, ZBTB33, BRCA1, STAT3, NFAT5, FOXP2, SRF, MNT

Column: jciinsight-3-97011-s002.xlsx-Supplemental_Table_1C-Transcription_factor_8
Caption: Supplemental Table 1
Genes (19): NRF1, CEBPB, ZMIZ1, HES2, TBL1XR1, RXRA, FOXD2, EGR1, NR3C1, ESR1, ZKSCAN1, SP4, EBF1, IRF1, EP300, ZC3H11A, HINFP, RAD21, ZNF143

Column: jciinsight-3-97011-s002.xlsx-Supplemental_Table_1C-Transcription_factor_9
Caption: Supplemental Table 1
Genes (19): CTCF, ETS1, ZBED4, ARID3A, SOX2, MXI1, E2F8, ZC3H11A, E2F3, USF1, RUNX3, MAX, SIN3A, MYC, USF2, IRF3, ESRRA, BHLHE40, NR2C2

Column: jciinsight-3-97011-s002.xlsx-Supplemental_Table_1C-Transcription_factor_10
Caption: Supplemental Table 1
Genes (11): NRF1, IRF1, SPI1, STAT2, STAT3, ELF1, EGR1, GABPA, STAT1, ZNF384, POLR2A

Column: jciinsight-3-97011-s002.xlsx-Supplemental_Table_1C-Transcription_factor_13
Caption: Supplemental Table 1
Genes (11): PML, NFATC1, CEBPB, ZNF236, YY1, STAT5A, POU2F2, TAF1, TCF12, ATF3, POLR2A

Column: jciinsight-3-97011-s002.xlsx-Supplemental_Table_1C-Transcription_factor_14
Caption: Supplemental Table 1
Genes (12): YY1, USF1, KAT2A, CCNT2, CREB1, SP2, TAF1, ELF1, FOXP2, IRF1, ATF1, TBL1XR1

Column: jciinsight-3-97011-s002.xlsx-Supplemental_Table_1C-Transcription_factor_15
Caption: Supplemental Table 1
Genes (18): MYC, HDAC2, MEF2A, NFIC, SPI1, FOS, NR2F2, RXRA, SMC1A, BCL11A, TEAD4, SMC3, FOSL2, RAD21, MEF2C, EP300, TCF12, NFKB1

Column: jciinsight-3-97011-s002.xlsx-Supplemental_Table_1C-Transcription_factor_16
Caption: Supplemental Table 1
Genes (31): KAT2A, CHD1, CEBPB, JUND, FOXP2, ZBTB7A, PML, TCF3, POU2F2, VEZF1, TCF12, NFKB1, FOXA2, NFATC1, NFIC, FOXM1, ATF2, MED12, STAT5A, RUNX3, MBD4, CEBPD, EP300, JUN, POLR2A, MTA3, SIN3A, NELFE, BCL3, SRF, NFAT5

Column: jciinsight-3-97011-s002.xlsx-Supplemental_Table_1C-Transcription_factor_17
Caption: Supplemental Table 1
Genes (28): STAT5A, CTCF, BCL3, RAD21, SRF, BACH1, ELF1, EBF1, CEBPB, HDAC2, TCF12, PBX3, TCF7L2, EGR1, JUND, MTA3, JUN, ZBTB7A, TCF3, POLR2A, FOS, PML, ZFHX3, MED12, NR2F2, FOXM1, CEBPD, SPI1

Column: jciinsight-3-97011-s002.xlsx-Supplemental_Table_1C-Transcription_factor_18
Caption: Supplemental Table 1
Genes (24): RCOR1, FOSL2, SREBF1, TCF12, HDAC2, FOXM1, JUND, NFKB1, POLR3A, POLR2A, MEF2C, FOXA2, JUN, NR2F2, GTF2F1, RXRA, RAD21, CBX3, TBP, ATF2, FOXA1, EP300, MEF2A, NR3C1

Column: jciinsight-3-97011-s002.xlsx-Supplemental_Table_1C-Transcription_factor_19
Caption: Supplemental Table 1
Genes (19): RXRA, USF1, EP300, GATA2, KLF5, BACH1, RFX5, HDAC2, EGR1, GATA3, ATF3, TEAD4, SIN3A, JUND, FOSL1, GATA1, FOSL2, JUN, NRF1

Column: jciinsight-3-97011-s002.xlsx-Supplemental_Table_1C-Transcription_factor_20
Caption: Supplemental Table 1
Genes (28): SPI1, NFKB1, JUND, ZBTB7A, SMAD2, STAT3, TBL1XR1, FOSL2, JUNB, ZEB1, UBTF, ZBTB7B, FOXA2, MAZ, EP300, STAT1, ZNF263, TEAD4, ZKSCAN1, EBF1, EGR1, KLF5, MYC, FOXA1, FOS, JUN, KLF3, NR2F2

Column: jciinsight-3-97011-s005.xlsx-Supplemental_Table_4-Tc1_gene_signature
Caption: Supplemental Table 4
Genes (88): NRP1, ARHGAP11A, CCNB2, ZEB2, CEP55, ANLN, CCL5, DAPK2, PRDM1, OSBPL3, TPX2, GZMA, PTPRJ, TTC39C, STMN1, E2F8, KLRG1, TOP2A, S100A4, NCAPG, E2F2, NEK2, HAVCR2, SKA3, CCNA2, CX3CR1, GNA15, ITGAM, NUSAP1, STIL, BUB1B, DEPDC1, KIF11, KIF4A, CD80, CENPE, CXCR3, S1PR5, PLEK, KCNK5, ANXA2, KLRC2, GZMB, KIF2C, CCNB1, CCR5, HMGB2, SPAG5, IL18RAP, H2AC4, NUF2, BHLHE40, ITGA1, H2BC3, PLK1, ITGAX, SLAMF7, H1-5, RAP1GAP2, KNL1, PIK3AP1, H1-1, S100A6, SPC25, CDC23, ZDHHC2, CCR2, KIF15, TBX21, KLRK1, BUB1, ITGB1, KLRC1, PRC1, GZMK, NIBAN1, NCAPG2, LAMC1, SHCBP1, PRR11, LGALS1, IL12RB2, KLRC3, ANXA1, HMMR, RRM2, MKI67, ESCO2

Column: jciinsight-3-97011-s005.xlsx-Supplemental_Table_4-Tc17_gene_signature
Caption: Supplemental Table 4
Genes (71): TNFRSF4, TFF1, USP18, NDRG1, KLRK1, RGS10, MGST2, SLC15A3, MMP9, BBC3, LTB4R, IFIT3, ITGB5, CCL5, CAPG, NRP1, CCR6, KLRG1, BIK, RORC, TDRKH, DAPK2, FCER1G, LRRK1, CD163L1, PLEKHF1, POPDC2, ARL4C, ITGA3, CSF1, FES, CKB, TUBB6, FURIN, ESM1, SARAF, P3H4, EOMES, LAMP1, FAM124B, FBXO27, DKKL1, PECAM1, ABI3, AQP3, PODNL1, SERPINF1, IGFBP7, GZMM, CCL4, CCR5, ABCB9, TSPAN2, IL1R2, ICOS, IL10RA, PAOX, SDCBP2, FAS, EPDR1, NUPR1, GSTM5, GLDC, DDIT4, TNFRSF25, GRB7, CSF2, GZMK, CHCHD10, VAX2, FAM20A

Column: jciinsight-3-97011-s005.xlsx-Supplemental_Table_4-MDR1_Th1_Th17_gene_signature
Caption: Supplemental Table 4
Genes (34): CDC42EP5, IL22, MYBL1, B3GALT2, ABCB1, LRRN3, AUTS2, TUBB2A, PELO, GNLY, IL18RAP, PDE4DIP, CCL20, CCL5, IL23R, MT-ND6, CA2, DSE, LGALS3, GAB3, ARHGEF4, PLCB1, FERMT2, TLE1, GPR15, PRF1, CSF2, CXCR6, SLC4A10, SYTL2, RPL41, ADAM23, ERN1, IL2
